Paper: PMC5609232
Gene lists read by software from the paper's tables and supplementary files (Rummagene). Names were converted to human gene symbols, whatever the organism studied; row order is not kept.

Column: etm-14-03-2577.nxml--Target_gene
Caption: negative correlation between mRNA and miRNA expression levels was detected in these miRNA-mRNA pairs (**Table III**)  Differentially expressed miRNAs and their predicted target genes in the TLR pathwayTLR1TLR9TLR3TLR5TRAF6TRIF
Genes (6): TLR1, TLR3, TLR9, TICAM1, TRAF6, TLR5
